Paper: PMC13810042
Gene lists read by software from the paper's tables and supplementary files (Rummagene). Names were converted to human gene symbols, whatever the organism studied; row order is not kept.

Column: jitc-14-11-s003.pdf-27-Unnamed_0
Genes (6): ID1, CASP1, IFI27, PTGES3, CDKN2A, ANXA2

Column: jitc-14-11-s003.pdf-29-Unnamed_0
Genes (24): MKI67, ENTPD1, UBE2C, PDCD1, LAG3, TOX, CXCL13, HBB, LEF1, HSP90AA1, DNAJB1, IFNG, TIGIT, CCL5, HAVCR2, IL7R, GZMB, S100A2, IGFBP5, TCF7, CCR7, TRPS1, PRF1, MGP
